Paper: PMC6168638
Source: Rummagene, which extracts columns of genes from supplementary tables. Genes are given as human symbols even where the study used another organism, and not in the table's order.

Column: fimmu-09-02186.nxml--Cytokine
Caption: migration, differentiation and apoptosis are well known to be responsive to cytokine challenges (Table **3**)  Key cytokines influencing neural cell developmentIL-1αIL-1βIL-6TNF-αIL-2IFN-γIL-10IL-4TGF-βLIFIL-17
Genes (6): IL2, IL17A, IL10, IL6, IL4, LIF
